Paper: PMC7644847
Gene lists read by software from the paper's tables and supplementary files (Rummagene). Names were converted to human gene symbols, whatever the organism studied; row order is not kept.

Column: fped-08-570084.nxml--Expected_biallelic_mutations
Caption: repair have been associated with Mendelian syndromes with cancer predisposition in children (Figure 1, **Table 1**)  DNA repair deficiencies in single strand and double strand DNA repair and RECQ helicases result in classic DNA repair syndromes with multisystemic manifestations and oncogenic predispositionXPA, XPB, XPC, XPD, XPE, XPF, XPG, XPVERCC6L2MLH1, MSH2, MSH6, PMS2ATMNBNLIG422 FA genes*BLMWRNRECQL4
Genes (7): ERCC6L2, ATM, WRN, RECQL4, BLM, LIG4, NBN
